Source: Rummagene, which extracts columns of genes from supplementary tables. Genes are given as human symbols even where the study used another organism, and not in the table's order.

Genes (30): EMD, FKRP, FKTN, COL5A1, COL5A2, ENG, CRYAB, FLNA, CTF1, ELN, FLNC, DOLK, FBN2, FHL1, DPP6, COL4A4, DSP, DTNA, DMPK, EYA4, DMD, FHL2, DSC2, DES, COL4A5, FBN1, CXADR, CSRP3, ERF, DSG2
Column: pnas.2305135120.sapp.pdf-1-COL4A3

Genes (29): LDLR, LAMA2, KCNJ5, LAMP2, KCNE4, KRAS, KLF10, KCNE3, CAVIN4, MAP2K1, KCNH2, KCNJ11, MAP2K2, KCNE1, KCNE2, KCNJ8, KCNJ2, LAMA4, LDB3, LMNA, MYBPC3, MIB1, KCNE5, LRP6, KCNQ1, KCNJ12, KCNJ3, MEF2A, KCNQ2
Column: pnas.2305135120.sapp.pdf-2-KCND3

Genes (11): MYL3, MYH7, MAP2K2, CAVIN4, MYH11, MYH6, MYBPC3, MYL2, MYLK, MIB1, MEF2A
Column: pnas.2305135120.sapp.pdf-3-MAP2K1

Genes (27): PDLIM3, PLEC, PCSK9, PSEN2, RBM20, RAF1, NOTCH1, NRAS, NPPA, RBX1, PKP4, PSEN1, NEBL, RYR2, SCN1B, NOS1AP, PNN, PTPN11, SCN2B, NEXN, PKP2, PRKAG2, PLN, RANGRF, OBSL1, NKX2-5, PLOD1
Column: pnas.2305135120.sapp.pdf-5-NBR1

Genes (14): SGCD, SLC25A4, SQSTM1, SLC39A13, SLC2A10, SMAD4, SMAD9, SCNN1G, SMAD1, SOS1, SHOC2, SNTA1, SMAD3, SCNN1B
Column: pnas.2305135120.sapp.pdf-7-SCN5A

Genes (24): TNXB, TBX5, TGFBR2, TGFBR1, TPM1, TRIM55, TTR, TGFBR3, TNNT2, TMEM43, TRPM4, TBX20, VCL, SRY, TRDN, TRIM63, TNNI3, TCAP, TTN, TAFAZZIN, TGFB3, TKT, TNNC1, TMPO
Column: pnas.2305135120.sapp.pdf-8-SRF

Paper: PMC10710060
